Source: Rummagene, which extracts columns of genes from supplementary tables. Genes are given as human symbols even where the study used another organism, and not in the table's order.

Genes (34): PRF1, SLC3A1, GNRHR, EDNRB, BBS7, KISS1R, WDR11, TRIM54, BMP15, CAV3, GJB2, FIGLA, PCDH15, JUP, STXBP2, TYR, SPRY4, BBS1, KCNQ1, NPHS2, TEK, ABCC9, BBS5, COL4A4, HAMP, TNFRSF1A, OTUD4, FOXI1, BBS2, LMBRD1, NOD2, NLRP3, ATP2B2, BBS10
Column: 41431_2022_1191_MOESM1_ESM.docx-2-Gene1
Caption: carriers, while individuals carrying the alternative allele in both are named co-carriers (Supplementary Fig. **S1**)  Supplementary Material

Genes (34): GDF9, SCN5A, SLC26A4, BBS12, SLC45A2, RNF216, SLC7A9, MYO6, COL4A3, NPHS1, CDH23, UNC13D, MKKS, BBS10, TMPRSS3, STXBP2, CYP1B1, RET, PROKR2, IL10RA, NOBOX, MTR, MEFV, IL17RD, DSP, SMC1B, TTN, DUSP6, BBS2, OCA2, STX11, HFE, KCNH2, TRIM63
Column: 41431_2022_1191_MOESM1_ESM.docx-2-Gene2
Caption: carriers, while individuals carrying the alternative allele in both are named co-carriers (Supplementary Fig. **S1**)  Supplementary Material

Paper: PMC9712436
